Paper: PMC3034281
Source: Rummagene, which extracts columns of genes from supplementary tables. Genes are given as human symbols even where the study used another organism, and not in the table's order.

Column: v1.xml-Table_2-Gene_region
Genes (13): BANK1, PXK, MBL2, ITGAM, MECP2, PDCD1, STAT4, CTLA4, FCGR2A, TNFSF4, IRF5, PTPN22, IL21
